Source: Rummagene, which extracts columns of genes from supplementary tables. Genes are given as human symbols even where the study used another organism, and not in the table's order.

Genes (13): ADAM17 CD38 CD4 CD69 CD8A KIR2DL3 KIR3DL1 KLRC1 KLRK1 LAMP1 NCAM1 TIGIT TNFRSF9
Column: jitc-12-7.nxml-Table_1-Antigen_ligand_recognized

Paper: PMC11284835
